Paper: PMC9028318
Gene lists read by software from the paper's tables and supplementary files (Rummagene). Names were converted to human gene symbols, whatever the organism studied; row order is not kept.

Column: ijms-23-04107.nxml--Antigen
Caption: Germany [120]. The antibodies selected for the microarray are listed in the Appendix A (**Table A1**)  Antibodies used for antibody-based microarrayCCL2CD9CTGFCXCL8HMGB1NFkBp50NFkBp52NFkBp65TGFβ2TLR-2TLR-4
Genes (6): CCN2 CD9 CXCL8 TLR4 CCL2 HMGB1
